Gene lists read by software from the paper's tables and supplementary files (Rummagene). Names were converted to human gene symbols, whatever the organism studied; row order is not kept.

Genes (30): APOL6, CMPK2, DDX60, DDX60L, EPSTI1, IFI27, IFI44, IFI44L, IFI6, IFIH1, IFIT1, IFIT2, IFIT3, ISG15, LRRC37A, MX1, MX2, OAS1, OAS2, OAS3, OASL, PARP10, PARP9, PTBP2, RIGI, RSAD2, SAMD9, TRIM22, UBA7, XAF1
Column: v1.xml-Extended_Data_Table_3-Gene

Paper: PMC10348343
